Paper: PMC10768263
Gene lists read by software from the paper's tables and supplementary files (Rummagene). Names were converted to human gene symbols, whatever the organism studied; row order is not kept.

Column: 12967_2023_4831_MOESM1_ESM.docx-1-Antibody
Caption: tissues were washed with aseptic phosphate-buffered saline (PBS) and cultured in an EXOs-removed cell DMEM-F**1**  Additional file 1: Table S1. The information of the reagents and chemicals. Table S2. The information of antibodies for protein simple wes. Table S3. Oligonucleotides. Table S4. The Sequences of Primers for Quantitative RT-PCR. Table S5. Summary of Reagents for Immunofluorescence. Table S6. The Minimum and Maximum Detectable Concentration of Cytokines. Table S7. Summary of Primary Antibodies and Immunohistochemical Technique. Figure S1. STAT1 is a potential target for miR-410-5p
Genes (8): CD163, CD63, CD80, CD86, HSPA1A, IRF5, PDCD6IP, STAT1

Column: 12967_2023_4831_MOESM1_ESM.docx-5-Cytokines
Genes (5): CCL17, CXCL10, IL10, IL4, IL6
